Gene lists read by software from the paper's tables and supplementary files (Rummagene). Names were converted to human gene symbols, whatever the organism studied; row order is not kept.

Genes (16): ITGAL, SLC44A2, TREM1, IL5RA, ITGAM, SIGLEC8, B2M, SPI1, ID2, GATA1, ADGRE1, SELPLG, PRG2, EPX, CD40, CD63
Column: fimmu-16-1515993.nxml-Table_1-Gene_symbol

Genes (19): PLD4, RFTN1, CLTCL1, NUDT14, HTATIP2, RAB19, PXN, PLCL2, GSTM4, TANK, PTGDR2, TOR1AIP2, RBKS, CCL5, SPARC, DHRS11, HMOX1, RTN2, MAOB
Column: DataSheet2.pdf-0-SYNM

Genes (21): VNN1, ENDOD1, VWF, GSTM2, SIGLEC7, CCR3, CAMK1D, NEXN, TRIM4, ACYP2, BORCS6, RAB27B, GNG10, TLE5, CD48, WIPI1, BPGM, ACSF2, PYGM, IGLL5, PAG1
Column: DataSheet2.pdf-0-CYTIP

Genes (22): PTX3, SLC27A3, ACADS, ZDHHC20, MMRN1, PF4V1, RIGI, SULT1A1, HSH2D, ARNT2, H1-0, LHPP, FGGY, CA1, DAPK2, AKAP13, S100A10, RABGAP1, PLXNC1, NRGN, IDUA, CAPN2
Column: DataSheet2.pdf-0-HPGDS

Genes (21): CD74, RHOC, DHRS9, GMPR, RIPOR2, SRC, DLGAP4, ORM2, APOD, LPP, MMP8, RAB33A, GP5, EEPD1, TNFAIP8, PARP4, DPPA3, FN1, PGM2L1, BCL2L1, PPM1H
Column: DataSheet2.pdf-0-CPNE3

Genes (18): BORCS6, GP5, ORM2, CPNE3, PTX3, DLGAP4, ESAM, PGM2L1, CHIT1, PYGM, ZDHHC20, PHOSPHO1, S100A10, CD48, SRC, PLCL2, BCL2L1, APOD
Column: DataSheet2.pdf-1-RTN2

Genes (13): DHRS9, BPGM, TLE5, TOR1AIP2, SIGLEC7, HPGDS, NHSL2, CCL5, RFTN1, GNG10, CCR3, EEPD1, FN1
Column: DataSheet2.pdf-1-VWF

Genes (18): ACYP2, HSH2D, CTTN, LGALS12, RABGAP1, LY6G6F, TNFAIP8, TTR, PLD4, SULT1A1, DAPK2, SERPINA3, MX2, DHRS11, ARNT2, TANK, NPEPL1, RIGI
Column: DataSheet2.pdf-1-OSCAR

Genes (16): LILRA6, CA1, AKAP13, PDLIM1, VNN1, WIPI1, NRGN, HMOX1, LHPP, PTGDR2, FGGY, ARID3B, ACSF2, PARP4, TRIM4, PAG1
Column: DataSheet2.pdf-1-LPP

Genes (6): CFH, PROS1, PON1, SERPING1, SERPIND1, APOA4
Column: DataSheet2.pdf-2-A1BG

Genes (7): RAB13, C4B, SERPINB9, GALNS, ACAA2, HAAO, SNCA
Column: DataSheet2.pdf-2-PDE4A_PDE4D

Genes (5): CMTM5, CD200R1, SSH3, SORT1, TMEM40
Column: DataSheet2.pdf-2-APPL2

Paper: PMC12148902
